Paper: PMC11045817
Source: Rummagene, which extracts columns of genes from supplementary tables. Genes are given as human symbols even where the study used another organism, and not in the table's order.

Column: 41467_2024_47935_MOESM1_ESM.pdf-1-Antibody
Genes (8): CPD ERCC2 ERCC3 ERCC4 ERCC5 H1-2 XPA XPC
